Paper: PMC3558433
Gene lists read by software from the paper's tables and supplementary files (Rummagene). Names were converted to human gene symbols, whatever the organism studied; row order is not kept.

Column: pone.0054979.s006.docx-0-Gene
Caption: Annotation for BRmet50 genes is provided in **Table S3**  Annotation of genes in BRmet50. (DOCX)  Click here for additional data file
Genes (49): ALDH3A2, AURKA, BTG2, CCNB1, CCNB2, CCT5, CDC45, CDKN3, CDT1, CENPN, CEP55, CIRBP, COL14A1, DDX39A, DLGAP5, EZH2, FEN1, GMPS, GTPBP4, HJURP, INAVA, KIF13B, KIF20A, KIF23, KIF2C, KIF4A, KPNA2, LRP8, MAD2L1, MCM10, NDC80, NEK2, NUSAP1, OGN, PRC1, QDPR, RAD51, RAI2, RFC4, RRM2, SCUBE2, SH3BGRL, SPAG5, SPARCL1, TACC3, TRIP13, TYMS, UBE2C, UBE2S
